Paper: PMC8598081
Source: Rummagene, which extracts columns of genes from supplementary tables. Genes are given as human symbols even where the study used another organism, and not in the table's order.

Column: JCB_202104114_TableS4.docx-0-siRNA
Caption: each figure. RNAi was performed using Lipofectamine RNAiMAX (Invitrogen) and specific primers listed in **Table S4**  lists primers used for RNAi  Click here for additional data file
Genes (13): AKAP9, CAMSAP1, CAMSAP2, CAMSAP3, CDK5RAP2, CKAP5, CLASP1, CLASP2, HAUS6, KIFC1, NEDD1, PCNT, TPX2
